Paper: PMC8321660
Source: Rummagene, which extracts columns of genes from supplementary tables. Genes are given as human symbols even where the study used another organism, and not in the table's order.

Column: LSA-2020-00790.nxml--Target_antigen
Caption: Antibody tableCASP3CD200GFRA1ITGA8KRT14KRT5LEF1LIN28APCADProliferating cell nuclear antigenPLZFPNKPSYCP3VIMγH2AX
Genes (13): ITGA8 CD200 PNKP SYCP3 CDH3 LEF1 GFRA1 VIM CASP3 KRT14 ZBTB16 KRT5 LIN28A
